Paper: PMC4558531
Gene lists read by software from the paper's tables and supplementary files (Rummagene). Names were converted to human gene symbols, whatever the organism studied; row order is not kept.

Column: Table3.XLS-Hoja1-Unnamed_2
Caption: both intestinal sections in at least one of the analyzed time points (Supplementary Table **3**)  Differentially regulated proteins in ileum and colon in response to Salmonella Typhimurium. (↑) Proteins up-regulated after infection. (↓) Proteins down-regulated after infection (p<0.05)  Click here for additional data file
Genes (136): A2M, ACTB, ACTN1, ACTR3, AKR1A1, AKR1B1, ALDH9A1, ALDOA, ANXA1, ANXA2, ANXA4, ANXA6, APOA1, BASP1, BCAP31, C3, CALD1, CALM1, CALM2, CD40LG, CD79A, CHORDC1, CLTC, CNDP2, DBI, DLST, EEF1A1, EIF4A1, EIF5A, ENO1, ENO3, FABP6, FASN, FKBP4, GBP1, GLRX, GSN, H1-1, H2AC11, H2BC12, HBA1, HBB, HDGF, HMGB2, HNRNPA1, HNRNPA2B1, HNRNPF, HNRNPU, HP, HSP90AA1, HSP90AB1, HSPA1B, HSPA4, HSPA5, HSPA8, HSPA9, HSPB1, HSPD1, HSPE1, IDH1, IGL, ILF2, KCTD12, KRT19, KRT20, KRT8, LDHA, LGALS3, LGALS4, MARCKS, MDH2, MIF, MYH14, MYL6, MYL9, NME2, NOLC1, NPM1, NUDC, ORM1, PCBP2, PDLIM5, PFN1, PGAM1, PHF12, PKM, PPIA, PPP2R1A, PRDX1, PRDX5, PTMA, RAN, RCSD1, RHOA, RPL10, RPL10A, RPL15, RPL23, RPL29, RPL4, RPL5, RPL7, RPLP2, RPS10, RPS11, RPS15, RPS18, RPS19, RPS20, RPS23, RPS3A, RRBP1, RTCB, S100A6, S100A8, S100A9, SELENBP1, SERBP1, SERPINA3, SET, SOD1, STAT1, TALDO1, TF, TMSB10, TMSB4X, TPM1, TPM3, TPM4, TUBB, UCHL3, VCL, YWHAB, YWHAG, YWHAQ, YWHAZ

Column: Table2.XLS-Hoja1-Gene_Name_2_functional_analysis
Caption: the gut of Salmonella infected pigs. In ileum from infected animals, a total of **2**  Proteins identified in colon using iTRAQ analysis  Click here for additional data file
Genes (178): A2M, ACTA2, ACTB, ACTN4, AHCY, AHNAK, AHSG, AKR1A1, ALB, ALDH9A1, ALDOA, ANP32A, ANXA1, ANXA2, ANXA4, ANXA5, ANXA6, ARF3, BCAS1, CA1, CALM2, CALR, CAP1, CBR1, CCT2, CCT3, CD79A, CDC37, CDC42, CFL1, CLCA1, CLTC, CMPK1, CNDP2, DBI, DPYSL2, EEF1A1, EEF1G, EIF4A1, EIF4A2, ENO1, ENO3, EPRS1, FABP1, FASN, FCN2, FDPS, FKBP4, GANAB, GAPDH, GBP1, GLO1, GLRX, GNB2, GPI, GPX2, GSN, GSR, GSTP1, H1-1, H2AC11, H2BC12, HBA1, HBB, HDGF, HNRNPA1, HNRNPA2B1, HNRNPAB, HNRNPF, HNRNPU, HP, HSP90AA1, HSP90AB1, HSP90B1, HSPA1B, HSPA2, HSPA4, HSPA5, HSPA8, HSPA9, HSPB1, HSPD1, HSPE1, IDH1, IGBP1, IPO5, KPNB1, KRT19, KRT8, LDHA, LDHB, LGALS1, LGALS3, LGALS4, LTA4H, MARCKS, MDH1, MDH2, MYH9, MYL6, NME2, NPM1, NUCLEOLIN, NUDC, ORM1, PARK7, PDIA3, PDIA4, PDLIM1, PEBP1, PFN1, PGAM1, PGD, PGK1, PKM, PLS1, PPIA, PPIB, PPP2R1A, PRDX1, PRDX5, PRDX6, PRKCSH, PSMA1, PSMA5, PSME1, PSME2, PTMA, RHOA, RPL10A, RPL14, RPL21, RPL5, RPLP2, RPS10, RPS13, RPS19, RPS23, RPS28, RPS3A, RRBP1, S100A6, SELENBP1, SERBP1, SERPINA3, SERPINB1, SLC12A2, SOD1, STMN1, TAGLN, TAGLN2, TALDO1, TCP1, TF, TKT, TLN1, TMSB4X, TPI1, TPM2, TPM3, TPM4, TTLL12, TUBA4A, TUBB, TUBB4B, TXN, UBA1, UBA52, UBE2L3, VCL, VCP, VIL1, VIM, YWHAB, YWHAG, YWHAH, YWHAQ, YWHAZ

Column: Table1.XLS-Hoja1-Gene_Name_2_functional_analysis
Caption: In ileum from infected animals, a total of 298 proteins were identified (Supplementary Table **1**)  Proteins identified in ileum using iTRAQ analysis  Click here for additional data file
Genes (285): A2M, ACTA2, ACTB, ACTN1, ACTN4, ACTR2, ACTR3, AHCY, AHSG, AIMP1, AKR1A1, AKR1B1, ALB, ALDH9A1, ANP32A, ANXA1, ANXA2, ANXA4, ANXA5, ANXA6, APOA1, ARF3, ARHGDIB, ARPC1B, ARPC2, BASP1, BCAP31, C3, CACYBP, CALD1, CALM1, CALR, CAP1, CAPZA1, CAPZB, CARHSP1, CAST, CBX3, CCAR2, CCT2, CCT3, CCT4, CCT6A, CDC37, CDC42, CFL1, CHORDC1, CLINT1, CLTC, CMPK1, CNDP2, COPA, CSTB, DBI, DCPS, DDX17, DLST, DPYSL3, EEF1A1, EEF1D, EEF1G, EIF3E, EIF4A1, EIF4A2, EIF5A, ENO1, ENO3, EPRS1, EZR, FABP6, FASN, FDPS, FGG, FKBP4, FLNA, FLNB, FUS, GANAB, GAPDH, GBP1, GBP4, GDI2, GLO1, GLRX, GPI, GSN, GSTP1, H1-2, H2AC11, HBA1, HBB, HCLS1, HLA-A, HMGB1, HMGB2, HNRNPA1, HNRNPA2B1, HNRNPA3, HNRNPAB, HNRNPD, HNRNPF, HNRNPH1, HNRNPM, HNRNPU, HP, HPX, HSP90AA1, HSP90AB1, HSP90B1, HSPA1B, HSPA2, HSPA4, HSPA5, HSPA8, HSPA9, HSPB1, HSPD1, HSPE1, HSPH1, HYOU1, IDH1, IDH2, ILF2, ILF3, IMPDH2, IPO5, KCTD12, KHSRP, KPNB1, KRT19, KRT20, KRT8, LCP1, LDHA, LDHB, LGALS1, LGALS3, LTA4H, MAP4, MARCKS, MCM4, MDH1, MDH2, MIF, MSN, MYH14, MYH9, MYL6, MYL9, NACA2, NME1, NME2, NOLC1, NPM1, NSUN2, NUCLEOLIN, NUDC, ORM1, OTUB1, PA2G4, PABPC1, PARK7, PCBP2, PCNA, PCNP, PDIA3, PDIA4, PDIA6, PDLIM5, PEBP1, PFN1, PGAM1, PGD, PGK1, PKM, PPA1, PPIA, PPIB, PRDX1, PRDX2, PRDX5, PRDX6, PSMA1, PSMA5, PSMC3, PSMC5, PSME1, PSME2, PTBP1, PTMA, PYGL, QDPR, RAN, RCSD1, RHOA, RNH1, RPL10, RPL10A, RPL12, RPL14, RPL15, RPL18, RPL21, RPL22, RPL23, RPL23A, RPL24, RPL29, RPL36, RPL4, RPL5, RPL6, RPL7, RPL8, RPLP0, RPLP1, RPLP2, RPS10, RPS11, RPS12, RPS13, RPS15, RPS16, RPS18, RPS19, RPS20, RPS23, RPS25, RPS28, RPS3, RPS3A, RPS4X, RPS6, RPS8, RPSA, RRBP1, RTCB, S100A12, S100A8, S100A9, SERBP1, SERPINA3, SERPINB1, SET, SOD1, SOD2, SSB, ST13, STAT1, STMN1, TAGLN, TAGLN2, TCP1, TES, TF, TKT, TLN1, TMSB10, TMSB4X, TPI1, TPM1, TPM2, TPM3, TPM4, TUBA4A, TUBB, TUBB4B, TXN, TXNL1, UBA1, UBB, UBE2L3, UCHL3, VARS1, VCL, VCP, VIL1, VIM, WARS1, YBX2, YWHAB, YWHAE, YWHAG, YWHAQ, YWHAZ
